Source: Rummagene, which extracts columns of genes from supplementary tables. Genes are given as human symbols even where the study used another organism, and not in the table's order.

Genes (872): MEIS2, PDE4DIP, DDX60L, HEY2, NLGN1, DCC, VPS53, OXNAD1, MTG2, RORA, B4GALNT3, YTHDF3, DKK1, MATN2, ECHDC2, ADGRB2, LAMA2, SRGAP2C, ZNF761, MAN1C1, WFDC2, EDIL3, NGDN, RBPMS, EIF1, NES, TNNI3K, PRDX6, DSC3, TSPAN9, DAB1, TGM2, UCHL1, GSTO1, PPARA, SFMBT2, BAMBI, AKAP6, ZNF385B, CHST9, SAMD4A, ARHGAP44, COL4A5, TNNC1, RALYL, RPS2, MYO6, ALDH3A2, IRS1, NPPB, NAV1, YPEL3, IL7, SH3GLB1, GATA6, KRT10, RPL14, HCFC1R1, BEX3, LRRFIP1, APBA1, ATP8A2, FGF10, WIPF3, ZC2HC1A, MYL3, SC5D, NUP160, QKI, RPL30, DLK1, ZNF689, SFRP1, BMP2, PAK3, CD99, MAP7, HCN4, ECEL1, GAP43, BCL2, APOE, DNALI1, KIAA0319, KCND2, FXYD6, VENTX, EMP2, FST, ARK2N, CD55, JPH2, RPSA, GDF3, DNPH1, IQGAP1, ZNF726, CSRP2, ADGRG1, ZNF20, KCNJ4, LYPLA1, GPC1, RYR2, MAP1B, CSRP3, ADCY5, COX6A1, C1orf21, RPS17, GRHL1, ERMAP, CADM2, C9orf50, ARHGEF9, DUSP4, RPS13, LSAMP, TNFRSF1B, ITGA3, VAPA, TECRL, SYT3, RBM24, NCOA1, NME1, NRG1, PDLIM2, SOX18, SLC5A6, SOX6, SLC4A2, RAI14, ENTPD3, CST3, CUX2, EZR, FMOD, RELN, KDELR1, MYCN, UBE2L6, KLF12, EEF1B2, CYP4X1, NOSTRIN, CLIC1, ROR2, BBX, SLC22A3, KCNJ5, SMAD3, JADE1, DSEL, RPL19, KDR, DLG3, TMEM116, ACTN1, TRDN, SERPINF1, RPL41, FBN2, MASP1, TCF20, MICAL3, PLXNA2, RASGRP3, TCAP, MYH6, PTK2B, PLPP3, CACNB2, PPP1R3C, TM4SF1, SRPK1, ITGA9, IRX2, ETV1, PRDX1, ARL15, MLLT11, ISL1, EMP3, POPDC2, RGL1, TBC1D4, ARHGAP10, SLC27A3, ERP29, PLAGL1, DDIT4, TRABD2B, PARM1, AFF2, KCNH7, SRGAP2B, SP100, LOC102724197, NEXN, EMILIN2, NELFA, CCDC50, MYOCD, MEF2A, PRDX4, TUBB6, ISOC1, SGSM1, RPL12, ATP2B1, TIMP1, FTL, FBLN2, SLC39A2, LAMB1, ADCY9, PDE4D, MDN1, HNRNPM, ATP6V0C, EFHD2, EPHB3, H4C14, ALPK2, PPTC7, GPC6, LEF1, ZFP36L1, MKX, PHACTR1, PLSCR5, SF3A2, NFKBIA, TANC1, RPS8, ELAPOR2, DNM1, REEP6, FHL3, CLTA, PPP1R1A, NDUFS6, PDLIM3, IFITM2, GPC3, MYH7B, EFNA1, AKR1A1, MAP1LC3A, PDGFRA, COL4A1, OPCML, AGL, AFF3, CARD8, GRIA3, FOXP2, NELL1, ANK3, CACNA1D, MAPK8IP2, PCDHGB5, TRPC4, LAMA1, RPL18A, CYFIP2, PHLDA1, RPL36AL, MGARP, AFMID, TNNT2, VPS37D, GPR39, PLVAP, COL4A6, FRMD4B, FREM1, BCKDHB, HAPLN1, NREP, H3-3B, TANC2, ARHGAP6, PLCB2, SARAF, HSD17B11, CRHR2, MYL4, ME3, MITF, IL17B, FBLN1, TSPAN13, RSPO3, MRPS12, PLCXD3, RHOQ, SP5, CACNA1C, GRINA, DACH1, TENM3, HTR7, GBX2, BMPR1B, ALDH2, LPIN2, LPGAT1, OVGP1, KCNK13, VSTM2L, ATP1A1, RPS4X, GRIN2A, LAMA4, KLF3, IL6ST, TRIM63, MYBPC3, RPL18, TCF21, COL4A2, IFITM1, USP33, B4GALT1, PDZD9, DUSP5, DAAM1, ASAH1, JAG1, BICC1, PKIA, NEBL, HPSE2, SMAD2, CCDC85A, OLFM1, TRIM55, NME2, PELO, PLEKHA7, LDLRAD4, GNG12, PALM2AKAP2, VDAC2, PDZRN4, XIRP1, SNAI1, MARCKS, SLC7A1, KLHL3, ANXA2, SH3BGR, FSHR, TERT, LHFPL2, CRABP2, RAB1B, IGF2BP3, PCSK6, QRFPR, COL18A1, COL23A1, THSD4, RPS9, CHRM4, CHRM2, RGS10, RRAGB, PAX6, SLC9C1, CDS1, NCCRP1, MYH7, PDE3A, MMAB, CDPF1, TMEM163, CORIN, FOXP1, PRSS8, CTNNA3, KLK1, IGFBP6, NME3, FBXL22, LMO7, IGFBP2, GPHN, OTX2, EEF1A2, ASB2, ABRA, NRP1, ACACA, HDAC3, POU4F1, ARMCX6, MCF2L2, TMEM47, PLOD2, SMCO4, TRIM46, NBAS, PLPPR1, PHLDA3, LDB3, ENTREP1, CLDN6, ABCA7, DHPS, CYP2C8, LBH, FSD2, PRR16, RPS6, GPR37, MSX2, TECR, GABARAP, ACOXL, CTSB, PRRC2B, OST4, APOC1, FXYD1, GSTM2, RAB3IP, ZDHHC2, BMPER, TIRAP, ANK2, NAP1L1, PRKAG2, SMYD1, VIM, PDCD1LG2, KCNQ3, KCNQ5, MALT1, HSP90AB1, FN1, LRP8, CKM, NIT1, ESRRG, CRKL, APCDD1, PPARGC1A, ID4, H4C5, OLFML3, COL2A1, ATP6V0E1, GRK5, MTHFD1L, MYO10, CCDC81, KIF13A, CDKN1C, BMP10, COXFA4L2, KIF26B, CASZ1, TMEM135, BMP4, NSG1, MYL7, RAB25, CSDE1, FLNC, PARP1, CCDC80, LIMCH1, TRH, POPDC1, ZNF664, IRF6, EPHA7, CITED2, VMA21, MCC, AQP9, ADAMTS19, CADM1, TIMP3, LAPTM4A, GJA3, RTN4RL1, GRIK1, GDF6, HMGN1, PABPC4, TM2D2, RPS19, LRRC63, CACHD1, COX6A2, NAXE, COLQ, CTNNA2, FLRT2, LAMTOR4, FSTL5, FOXP4, PCGF5, VEGFC, ACTN2, KIF3C, RAPGEF2, PCDH9, SH3BGRL3, CD81, SORBS2, SH3PXD2A, ODAM, GRIA1, KRT19, FOXC2, EFNA5, PAH, CPNE4, ASTN1, ADD3, TSHZ3, MAN2A1, PRKAR2A, EFNB2, THSD7A, TRPC3, STX19, SPINT1, NKX2-5, ZNF662, CCNI, SIPA1L1, CHCHD2, NOS1AP, OLFML1, WNK1, ANGPTL3, IL17RD, FHL2, CDH3, LGALS3, PRKCH, ZFAND6, FAM13C, TBX5, UST, TMEM200B, KCTD12, RNASEK, BARD1, SLC3A2, COL13A1, CD151, SERINC5, LGMN, INPP1, NIPSNAP3A, ARHGAP35, SRSF4, SPINT2, L3MBTL4, DLG2, ACTC1, IGF2, CIRBP, WNK2, TACC2, TBX18, SNX14, RPL15, RASD1, RARB, CRIP1, BEX1, TCF4, KHDRBS2, WNT10B, KAZN, NPM1, FITM1, SYT6, ANKRD33, SLIT3, RPL7A, PNRC1, H1-0, SORCS3, CLSTN2, ANTXR1, HSPB1, RBFOX1, SH3GL1, MICAL2, MB, ADPRHL1, KSR1, EHD4, ANKRD37, SRI, ABTB2, ARHGAP31, CHN2, NKX2-6, LSM8, PRKCE, MVK, SYT7, BSPRY, UMPS, TNNI3, XPO4, GCNT2, SDK1, NPPA, SNAI2, C12orf75, MSI2, HS3ST3B1, IRX3, ALDOA, RPS12, VEGFA, RASSF6, CDH13, HOXB2, NPR3, SOX9, RBM20, CRYZ, IFITM3, MGAT5, COMTD1, PPP1R13L, MGAT4C, ARLN, VWDE, FEZ1, KCNA5, PLAT, LITAF, SLC27A6, RPL32, RPS5, PSRC1, SLC22A17, ACTB, SLC8A1, GRB10, CFAP95, ANKRD1, NXN, RPL22L1, CDCA7L, UBE2G2, KLHL14, SFT2D1, EPCAM, LRRTM1, GRID1, PGA4, HSD17B14, SERPINB1, CPE, BTG1, MYLK3, ID3, TMEM59, GATA2, ACOX2, ABLIM1, IQSEC1, BID, PDCD4, RPL29, LMO2, TAB2, PLN, YIF1B, SPATS2L, RPS3A, PDPN, GPRIN3, RBM38, CYCS, DOK6, ROBO2, BIN1, PREP, CTNND2, VTN, EXTL3, HAND2, TGFBR3, DCBLD2, HNRNPAB, FNIP2, FPGT, IP6K1, MDH1, CNTFR, NDFIP1, AK7, VCAM1, SLCO3A1, LINGO1, KCNIP2, PALLD, GPRC5C, FZD7, AKAP13, PPP1R16A, PPP1R14C, C2, MTUS2, SMPX, SNX4, MYOM1, TDP2, MYBPHL, RPL10A, DMD, BST2, RCAN2, RPS14, LTBP1, USP28, ATP6V1G1, ARG2, SLC47A1, SYNPO2, CXorf58, SVIL, AHNAK2, CCDC157, LRRTM2, FABP5, FAT3, PGM5, STC2, C12orf57, PROCR, DGKH, HTR1B, GLUL, ERBB4, PDGFD, COL6A2, ANGPT1, LHX2, ACTG1, NMRK2, HSPB8, POLR1D, HSD17B12, MRPL36, STARD4, TSHZ2, PRDM16, AP1S2, GSN, FHOD3, JPH1, DCTN3, B2M, TPM1, MMP23B, ARHGEF28, HDAC9, LYG2, SDR9C7, PPP1R14B, MYO16, MFGE8, NRXN1, SFRP5, TBX3, POLE3, SF3B6, SYNE2, MRPL4, MRPS28, CXCL14, ANKH, RPL5, EDNRA, CA5B, ZEB1, HSPG2, COX6C, KCNIP4, RPS23, HEY1, COL1A2, ACTA2, SEMA3C, MAST4, MMP15, SCRT1, TRHR, FOS, ERC2, APOC3, SERINC1, WNT3, KRTCAP3, EPB41L3, C3orf52, WNT5B, C5orf15, DNAJC4, PKD1L1, CD47, SMAD7, FILIP1, EVX1, LFNG, VCAN, MEF2C, RPL6, SIK3, SPARC, LRP1B, EYA2, DLGAP1, SLC20A2, COL3A1, HSPB7, KCNJ3, CXCL12, LYPD1, TSC22D1, PRAF2, CKB, GULP1, IRX4, BASP1, WDFY3, MAGI2, MRPS25, KIF16B, APP, QPRT, ATP11A, MYH9, GMPR, CNPY4, MEI1, TUBB, CAMK2D, TMEM106B, RGS6, TNNI1, FLRT3, CDC14B, ZNF385D, APCDD1L, FGF18, SH3GL3, TIAM1, ZNF292, MYO18B, ARHGEF3, KCNH1, AFAP1L2, KCNA1, NXPE2, BNC2
Column: mmc6.xlsx-WTC11-recomb-CMPilot-gene_names

Genes (1191): MYOF, OST4, MYLK3, PLEKHA5, CNN3, YPEL4, NRP1, SGK3, NXPE4, MYH9, SRM, USP32, GREM2, HACD1, AHNAK, COL18A1, NRG3, DLAT, COL4A2, FRMD4B, COL22A1, TSC22D1, DCBLD2, TRIM63, CKS2, PBX3, RARB, PDE7A, S100A10, ERC2, PHTF2, OTX2, ARTN, ATP2B1, TRIM71, PLEKHA7, OAZ2, CPED1, CXCL14, MYO1E, RAB25, RUNX1, FGF10, MGARP, FBXL22, DDX60L, MRPS23, PTTG1, LMOD2, NELL2, AQR, UBE2E2, MAL, ZDHHC2, ATP6V1F, PTPRD, HSF5, MTFP1, TMEM31, PPAT, SVIL, CYB5A, NAV1, TSPAN13, IL6ST, MBNL1, AIF1, TECRL, REV3L, PATJ, MARCHF2, EFNA1, IPO5, MYL9, CDH24, COL27A1, REEP6, DMD, DDIT4L, B2M, ABLIM1, NFS1, GPRC5A, MRPS5, FGF18, SULT1E1, FGGY, HAND1, COBLL1, DLGAP1, FZR1, PTN, RPL12, NKX2-5, FN3KRP, SORD, RBPMS, TMEM176A, MYBPC3, MYO6, BICD1, AOAH, ANXA2, SQLE, UACA, HPRT1, JUN, SPX, DNAH5, HEY1, ZNF292, GJA3, ATP2B4, INSL3, HSPB7, PNP, KLF12, PGM5, TMEM88, HAND2, SUGT1, MTUS2, ANKRD36, BMP4, PFKP, CD320, ELOVL5, ANXA3, ATP2A2, PROX1, KCND3, HMCN1, MOXD1, DGKB, SDF2L1, USP28, COL6A2, MYL7, TSHZ3, KIFC1, ANTXR1, SLC25A11, ODF2L, TMEM86B, SAP30, NKX2-6, HRC, PLS3, PALLD, FAM13C, STOX1, CD47, GPC6, NAXE, IGF2BP3, STK26, SPIDR, HOXB2, EPHB2, ATP1A1, CUX2, IGFBP7, ADD3, ACTC1, TMEM14B, TNNI1, SLC37A1, TENM2, CHM, TMC4, TOMM5, HCN4, ADAM11, TANC2, NLK, WNT5B, XPR1, TMBIM6, ADAMTS19, IL17RD, IGFBP2, OAZ1, VCAM1, TMEM144, VWDE, CTNNA3, GRID2, ST3GAL3, GLS, COX6A2, LPGAT1, AHNAK2, SLC47A2, SLC2A3, DCX, KCNA1, CNN1, KCNMB2, CRIP1, RBP1, FOXN3, ERC1, RSPO3, ENKD1, TRIM61, NDFIP2, MARCKSL1, PAIP2B, VWC2, TIMP3, SSH1, SNRPD1, ANKK1, COL2A1, COL5A2, ZNF528, HAMP, DAAM1, SAMD4A, SLC8A1, EEF1B2, HDDC2, SOX5, NLGN1, PCGF5, COX8A, COMTD1, FAM216A, SERPINI1, PBX1, TUBB6, GULP1, NUDT5, SNCAIP, ADI1, ZFAND6, CSRP1, PLXDC2, ESRRG, PRSS23, CYP26A1, TIPARP, FRMD3, TRIM55, GNG3, CRABP2, GLUL, GAS7, HPS1, PHLDA1, GPR39, POLR2L, IFT74, NASP, LHFPL1, FAT3, POPDC1, RHOD, CAPN3, COX6B1, HCCS, NTRK3, DGKI, ST6GALNAC5, GEM, CATIP, UGT3A1, RPN2, SAMD12, SH3PXD2A, COL4A6, KDM4C, RCN1, RNF121, CPVL, KIAA0319, AKAP13, SLC16A1, MAGI2, TGFA, MPPED2, GPC5, FZD2, BMP10, SYNE1, EPHA7, GRK5, MAML3, PAQR9, FABP5, TSSK6, EXOSC4, AFAP1L1, SLC7A5, ADAMTS18, ID4, TBX3, KCNN3, TBX5, BTG1, MEIS1, ERBB4, PALM2AKAP2, BIN1, SERINC1, GRHL1, RIMS2, EMP2, GPR37, RPS7, COLQ, LHFPL2, KCTD12, CDKN1B, ASS1, MCOLN3, TSC22D2, STC2, ID1, DNAJB1, TRH, KIF11, TANC1, CTNND2, ADAMTS12, MARCKS, DACH1, GOLIM4, CPEB4, SYNPO2, ISL1, PRRX2, TPI1, LIMCH1, PLEKHG4B, UNC5D, ECHDC2, CD151, EPHB4, HES1, PDHA1, HS2ST1, COX5B, NOP16, GPC3, IDH3B, RRAD, NPC2, PPM1E, NXPH1, CHCHD2, ITGAV, NAA35, CNDP1, LRTM3, LDB2, GYPC, TCAP, THBS1, PGAM2, CREG2, PPA1, CMYA5, RDH10, DAZAP2, EXTL3, H2AC6, PCDH9, MKRN1, PPIF, ATF3, BEND4, PPP1R12B, FRMPD2, PTPRK, TBX20, GPRIN3, PTK2B, MYO16, ARHGAP26, RPL4, EVL, SIPA1L1, SORCS1, DTWD2, ADAMTS6, RPL36A, UQCRH, CDPF1, NPR1, ASB2, ABCA7, MYO7A, FZD8, SLC1A3, MYH7, SLC7A1, TPPP3, PLPP3, IPO7, CIDEB, MYCN, TRPC3, RBM20, ACTA2, APIP, TTC28, SLC25A33, JPH1, SCN5A, COLEC12, CCDC85A, RCC2, GYPE, CRHBP, PPP1R14C, SC5D, KIF1C, GATA4, IRX2, SLA2, SNU13, MALT1, ROCK1, GRIA1, MRPL36, RABGAP1L, CSRP2, SAA2, KRT8, CDH13, CXCR4, KCNQ5, MAP1B, SEMA3C, SORCS3, CRYM, APOA1, MGMT, GRB10, MAPKAP1, CLSTN2, MAP4K1, SLC25A48, COL25A1, IL7, TMEM204, CHN1, TACC2, PLOD2, APLNR, LY6H, SGSM3, RMP24, SYNE2, COXFA4, CACNA1D, MEIS2, ADAMTS2, ST3GAL1, NR4A3, MPC1, HSF1, CORIN, RNF34, LRRN3, RTN4, DGKH, PYGL, C1QL3, POPDC2, OLFML3, MYBPHL, UBAP2, HPSE2, MVB12A, CNNM1, TMX4, FGF7, SAA1, SEMA5A, ARID5B, KPNA2, TMEM38A, EIF3K, CSMD1, MED4, A2M, SDK1, ALDH2, CYFIP2, GADL1, PRSS48, ATAD2, ANXA5, ST6GAL1, ACTG1, FBXW2, SSH2, MYO1C, NRP2, KCNH5, MYO18B, APBA1, C1orf21, SRGAP2C, MFGE8, GPATCH1, BHMT, FBN1, TMEM97, PDZRN3, LIX1, EIF1, PARM1, S100Z, CMSS1, CD81, STAC3, IRS1, RCAN2, GDF11, KDR, BBX, PPP1R13L, TFRC, CNST, BTF3L4, RPUSD3, WNT5A, DPYSL3, ATP6V1G2, S100A4, DDX21, ARHGAP42, GADD45G, CDON, FXYD4, TOX3, ZMAT4, GHRH, MGST3, CYCS, ACOXL, LIMS2, PDGFRA, SFXN2, VEGFB, ALCAM, RBFOX1, POPDC3, WASF3, TMEM51, SMYD2, TTLL11, TENM3, VAT1L, CFAP95, CDK2AP1, SPHKAP, FBXL7, KRT18, RIPPLY3, XYLT1, PKHD1L1, OBSCN, NMRK2, TMEM123, NDUFA1, MTSS1, SLITRK3, KIF21A, NHSL1, RAB8B, IGFALS, VCX3A, MARCHF1, BST2, OXCT1, KHDRBS2, MICAL3, CLDN11, OTOA, MMD, CCBE1, TRIM24, MYH11, GSTO1, DIAPH1, AP3D1, SCYL1, CRYAB, IL6R, NRG2, CLDN6, BICC1, SYT6, ADAM23, CLU, SOX3, IRX4, FOXC1, FLT1, GPX4, KIF13A, TESC, CDC42EP4, KDF1, PPP1R3C, PAH, ZNF197, MAP2K1, VIL1, NPPB, DYNLL1, NFIA, SMYD1, KLHL4, NTHL1, RPUSD2, GPC1, MEF2A, MGAT5, NR4A1, FHL3, AMOTL1, PDE4D, ACER3, ASTN1, CITED2, PLEKHM3, H1-0, MMP15, MAPK4, SLC5A9, RPS17, C14orf180, ARK2C, CMTM7, MANF, RPL21, ENO1, CACHD1, LOXL2, RIPOR2, LRPPRC, EPB41L3, PABPC1, XRCC4, SLIT3, RBPMS2, RFX6, FARP2, MCC, KHDRBS3, LGR4, AKR7A3, KIF26B, AFF2, ALPK3, CFC1, TAGLN, ADCY8, H2AC19, ATP6V0A4, TRAM2, CADPS, HAPLN3, NTRK2, MRC2, FN1, SKIDA1, C12orf75, AGT, RUVBL1, CDCA4, PRDX6, RGPD5, ANKRD11, IPO13, CNTN5, EEF1E1, GBP1, GRIK1, RBBP4, FABP3, ANXA7, LRP1B, GNG11, MYOZ2, ALDOA, COL1A2, RALYL, CKM, NUCB1, FHL2, ZC2HC1A, KLHL21, SRGAP2B, CDIN1, ISOC1, RAD51D, EXOSC10, SLC39A10, FGF12, NDUFA9, PHLDA3, THSD4, ONECUT2, ROR2, EVA1B, DLK1, MAN2A2, MEF2D, FZD7, LSMEM2, L3MBTL4, BCL6B, LYPD6B, UQCR11, LMO2, SPOCK1, LAMB1, COL8A1, CGNL1, VIM, STXBP6, POLR2F, ADCY5, SORBS2, ARHGEF3, KSR1, ANO4, SLC27A6, VCAN, SPTAN1, TXN, DENND4C, SH3GL3, KAZN, SLIT2, CCRL2, CAMK2D, PPP1R16A, NECAB3, SGIP1, UNC5C, SEZ6, PRKDC, MEF2C, DCC, TRABD2B, RPP25, HSPB8, KLHL14, SERPINF1, TNNI3, TGFB2, FAM194C, ENDOG, WWC2, PDE3A, NID1, LEF1, GAK, PPM1H, SPATA13, PROCR, ZEB1, MLIP, NEXN, LGALS3, ACTN2, BASP1, MRPS34, SLCO3A1, OR10A2, NELL1, GYG1, PKIA, PRKAR2B, PHACTR1, FHOD3, ACTN1, ABRA, FER1L6, ATRX, SCT, SLC25A3, EGR1, ITGA7, NHP2, COL3A1, CEP131, RPS6, NRG1, LAMA2, MTHFD1L, BAMBI, EPAS1, RBMS3, CPE, CACNA1C, PAICS, DLG2, HDAC9, ATP1A3, NAV3, C3orf80, HAPLN1, ATP9A, SH3BGR, SORBS1, ADSS1, FTL, ALPK2, CACNB2, CALD1, GYPB, SRSF2, KCND2, GPAA1, CAMK1D, WFDC2, MRPS14, ATP6V0C, POU4F1, PDCD4, DUSP5, KCNA5, CDC42SE1, SSBP2, GNA13, F11R, HEY2, NNT, ETV1, SOX6, ZNF503, TMEM223, HSPG2, RNF113A, HCN1, MLEC, AP1S2, MASP1, SLC1A5, KDM1A, MAN1C1, TBX2, HSPB3, KRTCAP3, CCT5, ACOT12, RNASE1, LRRTM4, CYBA, HOXB5, RBM24, DPYSL4, MT1X, BMP8A, SIPA1L2, BTN3A1, PLSCR5, PPP1R14B, PARP1, FAM162B, PRDX1, MICAL2, ATP1A2, ENTREP1, CTHRC1, TLN2, ZNF521, MYO1D, LRRC49, CYP2J2, APCDD1L, LRRC4, ARHGAP10, BBS10, SRI, PRDX2, CSRP3, LMO7, CAMK2N1, PEX11G, KCNH7, MGST1, ZNF385B, LAMA4, BMP7, ANGPT1, PRR16, CD14, IVD, TAF1D, SRGAP1, KIAA1586, ARID4A, SNAI2, RPRM, ALDH9A1, GPI, AMD1, DBI, RORA, LAPTM4A, LMOD1, TP53BP2, PPP1R14A, EIF4EBP1, EFHD2, COX7A2, COL1A1, MAPK12, VASH1, MAP3K20, TUBB2B, PPP1CC, RBM38, PRDM16, LAMC3, TMTC2, NME1, IFITM3, FST, TCF4, ROR1, COX4I1, DEPDC7, SPINT2, TNFRSF19, SMAD3, IQCJ-SCHIP1, DOK6, B3GALT2, CCDC80, ARK2N, ADAMTS9, TGFBI, KANSL1, WDR93, APOE, FBN2, PPP1R3B, IRX1, RAB4A, TAC3, WWTR1, CNKSR3, GRIN2A, MCF2L2, FARP1, ACACA, PPP1R1A, NPPA, DAB1, DIAPH2, KCNIP2, GAP43, MRPS28, PPM1K, THAP7, ADAM8, HSPB2, MYH7B, KLHL41, RHOQ, MAN2A1, RAPGEF2, MATN2, THSD7A, PRICKLE1, WDR20, TMEM176B, DPY19L2, FITM1, MTHFD2, PLN, SFRP1, RYR1, CAP2, SPSB4, GPR183, COX6C, INAFM2, KCNIP4, PLCXD3, ACTB, SPRED2, C9orf50, CA5B, CBLB, BCKDHB, LRRC10, CHST9, MLYCD, GALR3, PPFIBP1, ADGRD1, CALB1, TBC1D1, CTU2, SMAD4, MLLT11, KRT19, AGL, PMEL, SOX4, PDE10A, TFPI2, EPHB3, RSL1D1, PGAP6, KLHDC3, ZNF267, RAB17, BLCAP, CLIC4, IGFBP5, OPCML, DPPA4, LBH, IRS2, TULP1, LSAMP, CD99, ODAM, DKK1, ARHGAP18, TSPAN32, LCMT1, SUCLG1, GRIA3, ARIH1, NDUFA6, SLN, GPR3, PDLIM4, SNCA, ARL15, BIK, MAST4, RPL22L1, ARHGAP21, VEGFA, ANK2, CDH11, MB, APOC1, NREP, PLB1, PREP, PPP2R5E, MYOCD, FEZ1, RELN, UST, BEX3, DOK4, PCDHB12, PPP2R2B, GJA5, PKP2, ZNF579, EEF1A2, SUGCT, DLG3, CCDC81, POLR2B, RANBP10, POU6F2, ARHGAP6, MRO, SGPP2, PDE4C, NDRG2, PPARA, OR13D1, VSIG10, COL23A1, GCSH, BNIP2, COX6A1, SV2A, RUNX1T1, MAP3K1, IMPDH2, PHACTR2, DAP3, CPNE4, GARNL3, PLP2, CHRM2, GCNT2, RGS4, FBXO32, MDGA2, C6, TMEM164, DRC8, MAP2, ROBO2, CERS6, EPCAM, EGLN1, ADGRL3, SARAF, TMEM101, SLC2A10, ARPP21, LDB3, CISD1, PRKAG2, RAB3IP, ANKRD1, DEAF1, UQCR10, GPATCH11, UQCRB, MTOR, FAM111A, PEG10, MECOM, PNRC1, ASAH1, BEST1, PLCE1, RPS9, CNTN4, GABRB2, RAB3A, FSD2, PLCB1, ZFP36L1, FBXO17, AGTR1, NXPH2, SMIM19, ARHGEF12, SHD, GSE1, PABPC4, HABP2, GREB1L, WNT2, ARFGEF3, WIPF3, UNC13B, HEBP2, ATP8A2, MTPAP, STAT5A, CTNNAL1, KCNQ3, ANK3, CX3CL1, CTNNA2, NRXN1, EMILIN2, PGA3, AHI1, SCN7A, EZR, GAPDH, HNRNPAB, SMAD2, LTBP1, TCF7L2, CDC42EP5, KIFAP3, HERC3, ISG15, FIBIN, ZNF446, PHACTR3, PRLR, TNNT2, CTSC, EDNRA, TSPAN2, UBE2L6, TNFAIP8, GFOD2, ZIC3, ANKRD18A, BMPER, VEGFC, LAMA1
Column: mmc6.xlsx-H9_inducible_-lenti-CMPilot-gene_names

Paper: PMC12744838 (part 2 of 2)
